Paper: PMC3997710
Source: Rummagene, which extracts columns of genes from supplementary tables. Genes are given as human symbols even where the study used another organism, and not in the table's order.

Column: ol-07-05-1537.pdf-1-Unnamed_0
Genes (34): ANTXR1, BGN, BMP1, CDH11, CLDN4, COL11A1, COL12A1, COL1A1, COL1A2, COL4A1, COL4A2, COL6A3, CPXM1, CTHRC1, FAP, INHBA, LAMC1, LOX, NID2, OLFML2B, PDGFRB, PLAU, PRRX1, RAB31, SACK1D, SERPINH1, SFRP4, SPOCK1, SULF1, TGFBI, THBS2, THY1, TIMP1, WNT2

Column: ol-07-05-1537.pdf-1-Unnamed_3
Genes (28): ADAM12, CD276, COL10A1, COL6A1, CST1, ECM1, EHD2, FNDC1, FRMD6, GAS1, HSPG2, IGF2BP3, ITGB5, KRT80, MFAP2, MMP11, NOTCH3, NUAK1, PDPN, PMEPA1, SNAI2, SPHK1, SPP1, THBS1, TNC, TNFAIP6, TNFRSF11B, WNT5A
